Gene lists read by software from the paper's tables and supplementary files (Rummagene). Names were converted to human gene symbols, whatever the organism studied; row order is not kept.

Genes (2442): SORCS1, RAMP2, ERMN, LRRC25, CREG1, TAC3, COLGALT1, CUX1, GPD1L, MSR1, SLC25A38, COTL1, KIF26A, MST1R, PTPRO, CASP3, SMCO3, KITLG, SSTR1, SLC4A5, JOSD2, RAB10, XYLT1, LSS, SCN11A, PAIP2, PTPRC, FYCO1, MAPK1, PLA2G3, RAB31, MYH10, FCRL2, IFITM1, DENND3, SLAMF8, UNC45A, KIAA0930, OASL, KCNH1, HBE1, KRT12, IL18BP, SLITRK3, CPM, TXNL1, FADS6, TLCD3A, DGAT2, OBSL1, GLDC, IMPACT, SACK1D, FGD6, DPY19L2, CDS1, CYP4V2, NIPSNAP3B, EPHX2, PLA2G7, ACVR1B, CD200R1L, FAH, BMP1, GIMAP1-GIMAP5, CLEC3B, CLASRP, TBXAS1, CHD4, SIGLEC6, TMEM273, ARFGAP3, CCDC9, ARHGAP27, AKT1, OPALIN, MCF2L, ADORA2B, C21orf91, TMEM74B, PLS1, FMO1, MYO16, PAK5, CX3CR1, NEK3, PPCDC, AAMDC, DIP2B, PRIM2, FIGN, LMO7, RGS4, PTPN12, NRTN, SCN9A, LTBP2, CECR2, FMO3, CCT4, FSTL4, PRKACG, ALDH1L2, COL26A1, GLI2, CSPG5, ADAM33, TEAD2, NEFM, MYO5A, ZNF366, RFX4, MAP3K14, GNG12, ICA1L, PDLIM1, LGALS8, CARNS1, GLOD4, RANGAP1, GAMT, PTGIS, SCN10A, CKM, CABP2, LIPG, TNFRSF1B, RPE65, FIGNL1, NRAP, RAB3IL1, CEBPD, FAM171A2, VTN, KLHL5, ACAD10, NRXN3, P2RX1, FBXO32, SNX31, USP6NL, GPR84, RASGRF2, TF, CACNG4, UBASH3B, TMEM132B, PTHLH, CD300E, TPCN1, TAF13, MXRA5, TPRKB, DKK2, SMC4, SNX29, ANK1, RENBP, GPR183, FBXW7, GINS2, PGF, PHLDA3, MOB2, DAB2, TMEM91, DLD, APOA1, WIPI2, NCKAP1, TBR1, TMEM278, GABRG2, SLC36A1, GAD1, CTDSP1, ALDOA, TTPA, OPN3, TMCO4, EHD1, AFAP1, KCNS1, CNTNAP1, ZNF565, CCNH, DLX1, RGS1, TOP2B, IRF9, KCNH5, IGF1R, CCDC88B, BLK, TESK2, POLA1, PRODH, SHLD1, TPK1, PCDH15, SLC5A6, FOXP1, DCUN1D3, SGPL1, C3AR1, MBNL1, FBXL22, SRPK3, MICALL1, PRKD3, MRAS, ABCB4, SYNDIG1L, ITGAD, WFDC12, CAPN3, ADD1, AXL, NPHS1, HEXIM2, BCAT1, MFAP4, TMEM178A, PAPPA, BLVRB, CRHBP, ELOVL2, CHRNB1, FOXC1, SLC25A18, DPYSL5, GNL3L, RNF141, CAPN8, TREM2, GJB2, VEGFC, GBP7, ATP13A2, SLC18B1, SIRT1, ITM2A, AHR, KIF13B, RASA3, DRAM1, ARPC5L, SDK1, FILIP1L, DSP, CYB5R2, GHDC, DNASE2, BEND3, KCNC1, MYORG, UTP14A, CNOT6, BSG, EDN3, CAMK1D, FOLR1, LAMC1, CAVIN1, GALNT8, PF4, KCNG1, BRAF, RAI14, PDZD4, RCAN1, PHKG2, CISH, MAML1, ROCK2, SKAP1, DCPS, CDO1, DUSP15, HHIP, NCF4, KAT2A, POU6F2, AGPAT3, SNX5, SLC5A1, HLA-DQA2, INSC, SCIN, RIMKLA, HIPK2, DUSP29, DIABLO, STAT3, ELMO3, SYNPO, SH3PXD2A, ERRFI1, MAB21L2, PODXL2, MNDA, CWH43, SAMD12, ZSWIM4, FTMT, HIP1, PID1, MITF, RAB3A, ADO, PCDHA8, MAGEE1, EXPH5, ZNF274, PGLYRP1, KIF5B, HIPK1, LMAN1L, SLC44A3, TYMS, NKRF, RAP2A, CARMIL3, DNAAF1, VSTM5, ZIC3, FGFR1, SFT2D2, CYP7B1, ARGLU1, GUCY1A1, VCAM1, PELO, ETHE1, MUC1, SATB2, ECE2, LRP12, STAG1, ACSL6, LRP10, COG7, EFNB3, SULT2A1, STMN4, TMEM88, TRAF3IP2, SLCO5A1, LTBP3, FMO2, HBZ, NINJ2, SVIL, SRR, GPCPD1, FZD10, TPM2, BMPR1B, TMEM81, BMP4, MYT1L, SLC12A1, FSTL5, ELOVL1, SLC10A4, STRA6, ENTPD3, EN2, LGI3, RBL2, PDGFRL, CLSTN2, NACA, BMX, CNN3, SLC12A7, CD37, WASF3, TMEM106A, MGAT5B, GALR1, LRIG2, AGL, SBNO2, GPR20, KLF11, CMTM8, LY6H, ALDH7A1, FA2H, ATP13A4, FRAT2, C1orf116, FHOD3, ERC1, CCN4, BCL11B, RXRG, KCND1, AKAP7, FLNB, KCTD10, GPR37L1, BMPR1A, SLC38A11, CD101, CHEK1, SGMS1, ITPKA, GRPR, SHISAL1, IKZF1, VSTM2A, EFNA1, SYCP3, JCAD, MATK, GRN, ILDR2, PFKL, TTR, FAM3C, SHC4, FGFBP3, PAQR7, GIMAP8, RPS26, SPP1, APBA2, PCDH11X, SRD5A1, GJC3, DKKL1, GMFG, GUCY1B1, SCARA3, TCEANC, MPST, MVK, SCN4B, EML1, EGLN3, HCLS1, CPD, MXD4, CIT, SSTR2, PLEKHH2, MAPK14, NNT, MGST1, EHD2, MAP3K1, ZNF367, HTRA1, IHH, NXPH3, SLC25A3, ZNF497, ADGRF5, RECK, TREM1, DLX2, PLEKHD1, FLRT1, MAP6D1, TMEM40, SLC25A24, BHLHE22, IL11RA, POU6F1, EOGT, OR51D1, NECAB2, TMEM144, PDGFRA, IGSF6, FBLN2, SLITRK1, STK32B, RASSF5, WNT3A, NOL3, IFI27, TMEFF2, RAB19, HROB, ADK, GJB6, GSG1L, DBX2, MROH9, PGM2, CAMKK1, H4C3, EMP1, BMP6, EGFL7, ENPP5, ANGPTL6, USP22, NR2E1, NTSR1, SLC15A2, CCL13, FAM13A, CYSLTR1, C1QL3, EGFR, RCCD1, KLHL3, UBE2V1, SLC12A9, HBQ1, MPRIP, E2F8, ISOC1, SCPEP1, GOLGA7, SLC32A1, LMO4, XPR1, SLC4A1, CARD16, ADAM10, TRIM13, CTNNBIP1, PYROXD2, PMF1-BGLAP, CD248, GYG1, IER5, TMEM53, RILPL2, KIF5A, MPEG1, NHLH2, AP2B1, LCP2, ARHGEF10, CIDEA, KCNJ9, DZIP1L, YWHAQ, KIF23, NPSR1, FARP2, PTK2B, KCNF1, DEGS1, SIPA1L1, KCNJ11, TSPY1, PLCXD3, PDE1C, TFCP2, MYT1, CD36, IGF2, CHRM2, BMP7, ENPP6, SUSD5, HMGB3, MYRF, TOX3, PPFIBP2, CACNA2D1, LMOD1, RXFP3, CDC37L1, EME2, SCUBE3, BTC, ACSL4, TES, PSMB10, HAPLN1, CORO2B, PERP, FCER1G, TMOD2, NKX6-2, TXNDC16, ITPR1, ARPP19, SLCO4C1, BICRA, PLP1, PCDH12, NTNG2, CMBL, RAB33A, ADI1, TRHDE, TP53INP2, GRIP1, GOLGA7B, DNAAF3, ATP12A, OTUD7B, TRIM9, KIT, TPM1, HVCN1, CENPB, LDOC1, ENDOD1, SEMA3C, ZDHHC9, HGF, SDSL, ITSN2, LILRA4, KAZALD1, SPART, SLC7A4, CALCB, CAMK2A, FGF18, SECISBP2L, PSME2, SLC45A3, CA5A, DCAF7, FST, CERS2, SH3GLB1, EBI3, LAIR2, HBA2, PPP1R12A, ABCB9, AMT, GDA, GPR153, NMI, NRGN, N4BP3, BIN2, B4GALT6, HFE, SMOC2, SLC39A12, AHNAK2, HOGA1, SIX5, KCNE4, ENSA, TRAK1, LIG1, TGFBI, VSNL1, KLHL9, ELAVL3, HMGCL, TMBIM1, FLT1, PLA2G4A, VIP, SLC37A2, SCARB2, IL1A, B3GNT9, GSS, DHRS9, BID, CTSB, B3GNT2, STRN3, GPR3, CRIP1, C1QC, SLC6A18, TMEM119, FBXL7, FCGR3A, PIK3R5, PRKD1, ANKRD6, CAMK4, KIF19, ELOVL6, MYLK, MASP1, PCP4, LINGO4, CD48, KCP, FOXL2, PYHIN1, CAPN15, IRAG1, HDAC9, GOLT1A, JOSD1, GNG8, PRDX6, ABAT, NWD1, DLEU7, CNKSR2, C12orf75, TNNC2, NUDT4, CES5A, ZDHHC12, STK38L, CRY1, CCNB2, ZDHHC2, CCNA1, PPP1R26, TMEM130, DOK5, PIGZ, HEY1, GDF15, C3, RASGEF1B, MGAT4C, DECR1, ACSL3, ADCY4, GUCY2F, C1orf115, TMEM184A, VWC2, UST, CCR2, CMPK2, ECE1, RNASE1, MAL2, FDPS, CIB2, GRHPR, DENND1C, BAIAP2L2, VPS26C, PECAM1, BET1, CASK, KCTD6, SHISA9, ATP11A, CRYM, FOXS1, SORD, AGT, E2F1, CLIC4, HAUS5, FAM234B, ARHGAP4, CDC42EP2, ICAM2, MARCHF8, GATA2, SLC6A1, BPGM, EPOP, INF2, EPHA1, PRMT2IP, CDKN2A, PKD2, CLEC4A, BLM, SLC6A7, PCDHGC3, DCLRE1C, ZAP70, GRK4, SHD, SLAIN1, PXMP4, APLNR, DNM1, SLCO1A2, MUC15, NAP1L5, ALK, SFRP2, EYA4, SLC16A4, ATP1B2, TMEM268, ELMO2, PPP1R3D, IGSF9B, LRCH4, TEK, GPR62, CPNE5, GJB1, APOLD1, BCHE, MEOX1, DIO3, ALPK1, SLC30A1, POLR3E, GOLIM4, PDXK, SOX4, TUBB1, STK4, SV2A, EGFL8, PYY, AKAP6, CRYAB, BMP3, PROM1, PRIMA1, P2RY13, DES, TALDO1, MAL, RTKN2, TAGLN, APH1A, CD209, IL6, ESAM, SERPIND1, ENPP2, PRORP, GPC2, ADCYAP1, POLR3H, KCNN2, ACKR2, UBA2, SNX2, SLA2, RASIP1, SEMA7A, HK1, NECTIN4, SLFN12L, DOC2A, CENPQ, TUFT1, HINT3, HAVCR2, QDPR, HSD17B7, ILF3, LIMK2, OBSCN, RPP25, MAGI2, NRG3, KLK6, ECEL1, ROBO4, CDK17, MGST3, MEGF10, ANLN, MADCAM1, HMGCS2, MAN2A2, NPAS4, SIGIRR, SAMD11, TMEM141, ANKRD23, PLXNA1, LIN7C, DACH1, CRISPLD2, CTSZ, ALOX5, TSLP, TPD52L1, PBXIP1, RAB26, PCDHAC1, DYNLL1, PURB, MID2, ARHGEF6, TMEM215, SCARB1, LDAF1, CKMT1B, ICAM1, PGM1, FOXRED2, CCK, LGMN, HTR2C, NME1-NME2, PLLP, DOK4, MARVELD2, PCDH17, SEC14L1, DOCK8, C2CD4C, SP110, L2HGDH, CCM2L, IL34, FGR, RNF135, VCAN, TBC1D8, C10orf90, MEGF11, DDX17, MAP3K10, BMP2, LY86, ADHFE1, LBR, VPS11, FMNL1, SLC16A1, PPP3CC, LHFPL5, NRIP3, CPOX, HMGCS1, PODXL, CACNA1A, HSD17B10, CDH18, ABL2, TMEM132A, FBRSL1, YIF1A, AGPAT5, PROCA1, BRCA1, RPS6KA1, PCLO, GLDN, MAPK8, ZNRF3, NPPC, GOT2, PEG3, CD68, IL12A, FLVCR1, NEUROD2, ITGAM, LAT2, FGFR3, TMEM117, COL15A1, SMURF1, LARS2, APOBEC1, NEUROD6, SLC6A11, CEP85L, AGBL1, CDR2L, MID1, HSD11B1, SYCP2, FLNC, CELF6, PLEKHA1, STARD6, RHOV, MBP, ZFP69, DUSP11, BAG3, MOCOS, ARL4A, FAM114A1, INPP1, TNNI3K, EDN1, APBB2, SMAD7, PLP2, TCF3, ABCA1, GRHL2, MAN1A1, ACACB, LY6G6D, SLC35D3, CTSK, PTPN20, RGL1, ARHGAP32, HEXA, TPBG, FRRS1, EFR3A, GALNT11, EMID1, CDH10, TMEM129, ISLR2, ZNF532, FGL2, CASP14, SUSD2, TULP4, IL2RG, ABCD1, LTF, RPL27, KANK3, QTMAN, ETFBKMT, CLDN10, CCHCR1, BCAP31, GAB3, LXN, SMAD9, RRP8, ADSS2, EMCN, UNC93B1, CAMK2N2, TPPP2, MYL4, SLC9A7, CACNA1G, SLC48A1, RRAGC, PTX3, FGF11, KCTD8, RESP18, AMPD3, SPMAP1, LY96, GLRA1, C11orf96, PLXNB1, ARSA, CCL4L2, ARSB, RHBDL2, TTC39B, ANKRD13A, EGR4, TTC9B, HDAC6, PRND, PTPDC1, EEF1B2, CRTC3, NFXL1, SCEL, PCDHB1, ANO3, PFKFB1, RCN3, TNF, PIK3CG, PGM5, FBXO2, TTC39A, CRLF2, TMEM163, COPRS, IGF1, RLBP1, TBX19, GNG11, SELPLG, VWA5B2, NPAS3, RRP1, LYL1, EEIG1, TBX3, AASS, LEF1, AIF1, PIK3CA, MOXD1, UAP1, ANKRA2, STMN2, VSIG10, SHCBP1, LZTS2, LIMS3, CRADD, ALAS2, CD74, SLC7A1, LIMCH1, CASTOR1, ETS1, CTPS2, SOX6, DDRGK1, MYO3A, GABRG1, SPRY2, DHDH, MTR, HS3ST1, ITGA7, PHTF1, ASPH, CTSW, PTPRR, KPNA5, HMSD, RELT, PTPRM, LAMA1, MICB, ATL1, GAD2, PAM, CGAS, MAP7D2, MYPOP, PROX2, CD53, USP25, BDH1, ACTG1, TGM2, ADA, POLL, FZD8, SERPING1, ARID3A, RPL38, RNF180, COBL, SC5D, VOPP1, DLL3, GFAP, FAU, TLE2, LSM11, LDB1, RHAG, TLN1, ATPSCKMT, AHCYL2, CD151, ZNF276, DIRAS1, RFTN1, WLS, B4GALT4, XKR6, CRH, MYH1, MCTP1, ABCB11, SCNN1A, AK3, APLP1, MAPK12, SCG2, PTCH2, ZBTB10, FCN1, GFPT1, TMEM179, CASS4, SYT4, SH3BGR, BFSP2, ZC2HC1A, KIRREL2, HTR1F, SEMA3A, ACOT11, CACNG7, CACNA2D3, CYYR1, NECAB3, CANX, TNFAIP6, NEBL, WNT10A, PCOLCE, RNF7, TNR, PLAGL2, ACOT7, EPN2, BLVRA, GRB10, MMRN2, SPIDR, SEMA5A, SRGAP2, CCL3, S1PR5, PTPN11, KIAA1755, CDV3, PPM1H, CMYA5, KCTD16, GDPD3, RANBP3L, ZFP57, ADAR, ARRDC3, ATP10A, CYFIP2, HAPLN2, DDIT4, SRPX2, TMEM121B, HBG2, CSPG4, PANX1, HADHB, ATRNL1, SKAP2, ITGB4, CD14, SLN, C5AR1, CLEC14A, FHDC1, SP8, EVL, PAQR5, ASAH2B, STX1B, CCDC80, ACE2, FMN2, PPIA, SPRY4, ANK2, PACS1, MILR1, TOX2, MPV17L2, RBPJL, GRM1, CACNA1C, SERPINB1, HDAC8, SGPP2, SYK, ARHGEF15, NIPAL4, ASB2, R3HDM2, SCARF1, RXFP2, RPS19, KCNA3, VGLL4, ATP6V1D, PABPC1L, TYROBP, ABHD15, NCOA3, PDE8A, SLC35G2, BAALC, HPS3, BTBD8, OR51E1, TWF2, RGL2, AP5Z1, CPA4, TGFB1I1, CXCL12, CD33, SPTBN2, TAP1, ANGPTL7, DNAH8, TIAM1, EZR, MARCHF2, SEPTIN7, DIXDC1, RNLS, POP4, KCNQ1, HPCAL4, PRC1, PIEZO2, NUAK1, SLC19A1, ITGAX, GABPB2, S100A10, LRRC2, PKN1, CLYBL, OSBPL11, LTK, GABRB2, UBIAD1, BCL6B, PIK3C2A, RPS6, TIE1, SLC35A2, ABCA8, OPRK1, RAPGEF3, APOD, CYP1B1, TASL, LAD1, CASP12, HPCA, DBNDD2, ADAMTSL3, CCR3, LCORL, MPC1, CXCL10, IL1RAPL1, DENND2C, SKIDA1, CHL1, CARD10, TNS1, C1QA, RNF125, WDFY3, FCGR2C, FAM184A, CAPZA1, SFRP4, CHDH, CYP2J2, KCNH6, MMP14, ST3GAL5, GDPD2, OMG, KANK4, SNX15, SS18L2, ATP11B, NECTIN2, PACS2, CLEC4C, RASL11A, BCL2A1, CXCL16, RNF14, SPCS3, PAQR8, PKD2L1, RCN2, PROSER2, NKAIN2, ART3, ABHD2, PI4KA, TRADD, FOXQ1, FN1, CLEC1A, TRHR, DTL, EMILIN1, LAMB4, LHFPL3, KHK, SLC1A6, SLC24A1, RHBDL1, SLC13A3, LPCAT4, SERINC5, PARP6, GPR65, NOMO2, TJP2, VAV2, P4HB, ARRB2, PM20D2, NUMB, SCD5, COL22A1, MLC1, PALS1, GPR160, MSANTD3-TMEFF1, BMP5, LILRB4, PAG1, AGTPBP1, TM4SF1, RPLP1, ACAT2, FNIP1, TSPAN18, PGAP6, AHSP, ACVRL1, CD83, AQP4, AP3M2, NAP1L3, CLEC10A, ASAP2, CFL2, PALMD, B3GALT5, BLCAP, TUSC1, PLIN4, CELF3, HTR2A, TIMELESS, GPC3, CCL11, RPS2, FZD5, CRHR2, UPP2, ESPL1, CDC42EP3, ARHGAP23, GLRB, ACSBG1, BCAS1, CRMP1, GRIA1, FHL2, PIP5K1A, DTX2, GUCD1, ZBTB16, ZNF385A, DSN1, ARHGAP11B, SHF, LRRK2, RASA4, DISP1, PBK, PELI1, ARMCX4, ZKSCAN2, LPL, RSPO1, LSAMP, CCL4, SHMT1, GDF5, EFCAB14, PCSK2, KNDC1, PRMT2, TMEM108, MYL9, IL1B, INSR, LAMB2, INAVA, MACF1, ARHGAP12, NIBAN1, SLC22A23, SUSD3, RIN1, TRIO, ATP2B3, ACP5, CST6, GJA1, NPNT, PKN2, PGGT1B, EXOC3L1, FLOT1, GNG2, TACR1, CYGB, PAQR6, SLC25A20, ACAA1, IL12RB1, COL11A1, SLC14A2, AMY1A, PPP1R16B, MSX1, WDR35, MIDEAS, HTR3A, P2RY6, SPTLC1, SEC11A, SLC7A3, DMRTA1, ECT2, MAGED1, MCFD2, LRCH1, EAF2, PRRT3, PTH1R, GPX7, ATF4, SP1, NIPA1, TESC, FAM107A, TGFB3, ANKRD13B, KIFC1, CRIP2, TRABD2A, TNNT1, RAB41, VANGL1, PLCD4, TMEM252, LPP, FMOD, MRC2, GRIK5, KLHL32, KDR, GSTM2, TMCC3, ORAI1, DLX6, ATP5MK, FAM222A, RAD51AP1, CUL7, CSF3R, KCNE3, BICC1, PTPRF, A2M, OSBP, LYZ, NHERF1, ITGB7, ARHGAP26, PRXL2A, TSPAN2, NFAM1, HK2, TXNDC17, IL16, ZNF219, ELAPOR2, ATOH8, HPGD, DTNB, ADCY1, NNMT, ARHGAP45, MELK, RACGAP1, ARRB1, EMC9, CRABP2, FBXO7, C16orf89, SGCA, SLC66A2, CTH, AKR1D1, MICAL1, CERCAM, RAB36, DACT2, CACNA2D2, ZNF740, CD2AP, NELL2, CEMIP, GASK1A, LMF1, BTBD16, ROR2, FAM181A, SASS6, IL33, WSB1, OLR1, TNFSF10, GABRA2, KCNK4, GPR26, DSEL, PHC1, ANKRD37, FZD1, PDLIM2, PLXDC1, COMMD9, SNORC, LYSMD4, ABHD1, CCDC125, OCM2, FABP3, ITGA2B, GRIA2, ATP2A1, SLC17A7, ABHD11, TNFSF9, KMT5C, STAB2, PAPSS1, OSBPL2, FRK, SLA, SLC1A3, SH3GL1, MAP4K3, DTX4, RASSF10, ALOX5AP, HBA1, PANK3, BSN, NKX3-1, MYO1E, RBP4, MON2, B4GALT1, IGSF21, GYS2, EPSTI1, SLC26A6, SFXN5, CA4, DHRS7, IFIT1, PAFAH1B2, NMRAL1, OSM, EBF2, MRAP2, CEBPA, LDB3, KIAA1958, ZNF488, GAL3ST1, ZFP30, RGS17, SLC39A10, ASPN, PCLAF, AMPD2, NXPH4, KCNT2, DNAJC12, CTSC, NFKBID, ISOC2, TMCC2, ADAMTS4, CLCN3, HADHA, SNTA1, H2AJ, ST8SIA4, ASPA, RELN, CD59, IL1RAPL2, SAMD10, MMGT1, PIR, MARVELD1, CHMP1B, GIMAP4, BAIAP2, TTYH1, FEZ1, CLDN11, GNPDA2, SLC39A6, ZMPSTE24, FOXN2, MOG, IPCEF1, EIF4A1, VGF, HLA-A, TTL, RNF13, ACSS1, GPR176, SBDS, MOBP, PCYT2, POMGNT2, STARD4, SLC9A6, DMRTA2, KCNK1, PLAU, RAP1GAP, TDRP, MS4A7, RNF43, APCDD1, CYP26B1, PCOLCE2, CHST3, MASP2, DCN, GAK, OAF, UBFD1, HEBP1, PAK2, RGS10, ARMCX2, C8orf44-SGK3, RAB39B, PLEKHB2, BLNK, CLDN5, LRP1, PNOC, ACY3, IGLON5, ARLN, KLHL41, ARHGAP44, ADGRV1, P2RY14, IRAK4, AMER2, RBM20, PLA2G15, CHST2, HCN3, ATAT1, SLC22A8, RPL35A, ADARB2, DEGS2, MARCKS, FREM1, CNR1, TLCD1, ADAMTS1, EBP, CH25H, LIPJ, COX7B2, P2RY12, NTS, ANGPT4, NETO2, NXPH2, LGI4, ETV6, HAS2, MAPKAPK3, RNF19A, GDPD5, SEC16B, LMBR1, SST, DSTN, SYNPR, PDLIM3, KLF3, FURIN, FRMD4B, SUSD1, ACSBG2, RTN4RL2, GFRA2, SLCO3A1, ITPRIP, SYT2, ACSS2, PLCE1, MRPL12, PACSIN1, NAGPA, PGM2L1, USP31, BTBD1, TFRC, ARHGAP30, TRIM21, SCN2A, ADAP1, CRISPLD1, SLC38A5, MTMR10, ANKRD52, CALML3, KCTD13, SLC41A3, CYP3A7-CYP3A51P, ACCSL, FRMD8, WNK2, DLAT, SNX16, ABLIM2, ITIH5, DNAJB2, THBS1, CCL18, DEPP1, NRBP2, ARHGAP15, HTR5A, ARHGEF35, SH2B2, IRAG2, TNRC6B, SOX17, MYL12A, P2RX7, FZD3, PEAR1, FAM161B, SHE, FAM20C, PLK5, SLCO1C1, BOLL, AIFM2, COMMD6, PARM1, ELOVL7, ENTPD2, ARHGEF10L, TNXB, PNMA1, VASH1, RELA, CLEC5A, IGFBP3, MAP3K7CL, FGD5, LYPD6, USP26, NADK2, DEPDC1B, PROB1, MYOCD, TMEM218, HMBOX1, KDM3A, SESN1, MAOB, DENND1A, KDM2B, GPM6B, CHST11, SIDT2, ISYNA1, DPP4, SEMA5B, CORT, SEPTIN8, SLC25A1, TPRN, DOCK1, NEU2, GPR155, ALG2, GALT, IFI27L1, ANKRD55, UGT8, FSTL1, HMOX1, HRH2, RPRM, TAGAP, RPL9, RHPN2, AQP11, NEXN, LATS1, AGO1, RGMA, SH3RF3, SLC39A8, FGD4, LANCL3, RAP1B, KCNH3, ETV3, FBLN5, NKIRAS1, EVI2B, HSPA12A, WNT5A, WFIKKN2, SLC16A11, FNDC3B, CXCL1, AKAP13, PDE3B, SV2B, PDK4, GPR37, FLT4, CD93, RCBTB1, TYRO3, PDE3A, PABIR2, SKIL, PTAFR, ARHGAP25, GSTP1, RPS18, THY1, KIAA1549L, SS18L1, PLN, SLC27A4, NR2F2, CELF4, SMAD6, FBXO42, ELOVL4, MIDN, THSD7B, ABTB2, SCUBE2, TRPS1, UCHL5, NINJ1, SLC38A6, B3GNT7, CYBRD1, CHRNA4, ZIC2, NMNAT3, WDR6, ARPP21, KCNE5, WHRN, OXTR, C1orf54, RB1, COMP, SLC46A1, TMIE, ITGA1, LAMC3, C1R, CCDC28B, KLHDC8A, SPIRE1, CD86, LUZP2, TIPE2, PNLIPRP1, LNX1, HBG1, CSF2RB, NCAN, LHCGR, SH2B3, GPC6, POLM, WRAP53, DNAJC24, TM7SF3, CD84, EMX1, CTNNA2, CYTH1, CATSPERZ, S1PR3, SLC1A4, CXCR4, KCNC2, ZC3H12C, HSD17B12, MAP7, CILP, F3, LMTK3, GP1BB, OAT, CENPF, TCAP, PPP1R14A, ERAP1, OGN, SAMD14, CCDC141, SARM1, HACL1, FNBP1, AXIN2, CD34, PLPPR1, CD5, PLD4, TCF7, HEXB, TTC32, KRCC1, NRIP2, LHX5, LAYN, RTKN, ICAM5, C11orf52, PLCG1, RTL1, PPP1R3G, IL1RAP, PCP4L1, TMEM86A, KRT71, IFI16, PLEK, PLPP4, AMIGO2, MKNK1, SOCS5, UNC80, CCKBR, NASP, SDC4, RHOU, RHOH, ZNF385B, EIF4E3, SPI1, SLC27A2, SLC22A16, TFEC, HBD, PPP1R11, ANOS1, GNA15, TMEM151A, SLC2A5, ADAMTS12, SAPCD2, ADRB2, TRIM36, USHBP1, RAB33B, PTGER2, MYOM2, STAP2, PPP3CA, GNL1, SDC2, NGF, NT5E, CALB1, TGM4, PROX1, HS3ST3A1, PEBP1, HLA-DOA, KIFC2, ADRB1, ANO10, GAPDH, NCF2, SLC25A36, HILPDA, PPM1L, GABARAP, PASK, SNAI3, ERBB2, LUZP1, AOC2, HMCN1, SLIT3, MINDY1, MEDAG, CCNJL, FZD9, DNAAF9, MKI67, CHMP1A, SLC22A6, BGN, TP53, MAF, MAP3K2, FTL, SNAP25, NFATC2, ALDH1A3, ACIN1, IGFBP6, SETD7, INPPL1, HMGA2, EDNRA, SH2D4A, ELFN1, RUFY2, EEPD1, SLC1A2, CFP, GRIN3B, ERG28, MIGA1, UBXN2A, ARGFX, MAT2B, CCR7, GPR88, JUP, MNMIP1, SEMA4G, LYVE1, FOLH1, PEX2, EFHD2, PPARG, CADM3, SHROOM1, MMEL1, SMOC1, PRKG1, MFSD1, TNFRSF11A, ITIH2, GPC4, AGPAT4, TBC1D2B, EVI5L, BBLN, FHIT, RNF122, PRR18, CTHRC1, RAB29, ARSG, DCAF12, GATA1, ABCC1, MLXIPL, PARD3, SLAMF9, COL25A1, MTMR1, PIK3R6, MAK, SCCPDH, PYDC1, ALDH9A1, CNP, SLC30A10, FRMD7, ETFA, NLRP12, STARD10, ETNPPL, MS4A6E, PCDH1, LCP1, DNAJC5B, STAT1, NPHP1, CLNK, H3C1, PRRT2, GRM2, EXOC3L4, OSBPL5, PPP1R14C, NCKAP5, FBXL20, OLIG1, GIPC1, KLHL1, CCDC50, SLC35F2, CALB2, BTBD7, YPEL1, SASH3, FERMT1, FAM216A, C1QTNF2, NECAB1, RGS2, NEGR1, KCNJ8, CHRDL1, CITED1, PIP5KL1, GPR17, KCNT1, CLSTN1, PTK2, PNRC1, MOSPD1, HBB, SRGAP1, PITPNM2, IL23A, ROBO1, PTPRB, ANKRD34B, HBM, LSM5, TMPRSS5, GM2A, ITIH3, MYPN, GPR4, PAOX, CD40, IRF6, MYCT1, TMEM125, CACNB3, ERMP1, GABRA1, RPL11, SH2D3C, GNAL, CA2, TRIM62, NAPA, SERPINB6, EGR2, ASB4, VEGFD, ITCH, DHCR24, NUDT1, PPP2R3A, UGDH, GLUD2, PARVG, ARHGAP24, GABBR2, LPAR1, GLI3, RTL8A, PRDM8, ZDHHC18, HAUS3, NOX1, TCF23, KLF10, MKNK2, ADCY2, MND1, GNA13, NOSTRIN, NUP58, ASPG, DOCK2, GJC2, PIGA, DAZAP2, ARHGAP20, IL10RA, CCDC163, MEF2A, PKLR, C17orf100, PMVK, CEP72, PDE4D, CDH5, C19orf38, PAPSS2, BEAN1, OTUD3, CCL24, KCNIP2, ENPEP, POLK, APAF1, TCERG1L, DNAJC27, TSPAN11, AIM2, CNTN1, DESI1, CYP4F22, RNASEL, PLEKHB1, SEMA6C, PTPRK, TNNI2, RFLNB, MARCHF9, TRMT9B, PTPN18, CAVIN2, SLC15A3, CHADL, OXR1, SOX1, ABCA10, KIF13A, NHLRC3, CA8, ZNF618, GPR34, C1QB, NTN5, HDGFL3, OPTN, SLC5A7, SLC19A3, ARX, SLC8A1, ADM, RPL23, ST6GALNAC2, MYRIP, IER5L, PLAAT3, MAST3, MAPKAPK2, NDRG1, FNDC9, ATP10D, STEAP2, CP, SDC3, PLTP, DRC7, CCP110, GPAM, SLC4A4, COL1A2, ACER2, PCED1A, IFNAR1, PLCL2, ENOPH1, FAM184B, GRIN2A, SCLT1, ADORA1, ETS2, SGCE, PRTG, PRRT4, STT3A, USP5, TNFRSF10A, LGR5, CFH, MAG, IRF8, PPP1R3C, BAIAP3, NEFL, SOX18, AARSD1, CD6, NOXO1, KLHL29, PDGFRB, NAB1, IL1R1, HPGDS, PIK3R2, TMEM47, ZNF573, MAPK10, SAMD4B, SH3BP1, GAP43, CA10, NODAL, HIGD1A, OVOL2, RUFY3, PTGDS, ABTB3, CR1, CHGB, NFE2L3, PXN, ADAMTS19, LAPTM5, TNFSF13B, HEG1, KRT222, RAC1, MICU3, P2RX4, ADAMTS10, TCF12, CD180, NHSL3, FBXW4, TLCD5, PRKCD, WIF1, UGT1A1, POSTN, LST1, ANXA1, VMP1, RASL12, VSTM4, TMEM65, CBLN1, LPCAT3, AGMAT, TJAP1, VWA1, CYB561, ARNT, MFAP3L, PLPP2, ENG, TAPBPL, GPX5, HIF3A, CNDP1, KCNMB2
Column: pone.0200003.s002.xlsx-CellTypeSpecificGenes_Master3_c-Gene_Symbol_Human
Caption: **S1 Table**  Master database of cortical cell type specific gene expression.A single spreadsheet listing the genes defined as having cell type specific expression in our manuscript, including the species, age of the subjects, and brain region from which the cells were purified, the platform used to measure transcript, the statistical criteria and reference cell types used to define“cell type specific expression”, the gene symbol or orthologous gene symbol in mouse/human (depending on the species used in the original experiment), and citation. If a gene was identified as having cell type specific expression in multiple experiments, there is an entry for each experiment–thus the full 3383 rows included in the spreadsheet do not represent 3383 individual cell type specific genes. A web-version of this spreadsheet kept interactively up-to-date can be found at https://sites.google.com/a/umich.edu/megan-hastings-hagenauer/home/cell-type-analysis).(XLSX)  Click here for additional data file

Genes (118): TSPAN5, COX7A1, ENC1, ADAMTS8, MGST3, MTRF1, CMC1, NDUFB9, TRIM33, SPATA7, PIGH, PCSK1, NAXE, RPS9, SNF8, HTR2A, TMEM14B, COL27A1, ACTR10, MYH8, LHX6, BID, ETV1, PHYHIP, PRORP, COX7B, MARCHF10, TIMM10, GAD1, RAD51D, NSDHL, MRPS6, C19orf12, FADS1, STRBP, ASAH2B, LRRC27, COLGALT2, SLC25A14, QDPR, FLI1, CEP41, RASEF, CEP15, PHYH, RASSF6, GATA2, IGFBP6, NPEPPS, PVALB, PDLIM7, DCTN3, EGR1, LMLN, SMC2, UBE2E3, GSPT2, SMIM12, TRAF3IP3, NFU1, DLG5, ZNF441, SST, WRAP73, FEZF2, NAA15, DUSP4, NDUFS4, ITGB3, ASAP2, MMGT1, PFKFB2, SLC6A1, CLIC4, MRPL2, UQCRFS1, TMEM41B, UQCRQ, ZNF281, C11orf24, KCNMB4, RAMAC, PTEN, UBE2NL, MSRB2, NVL, PDZD11, WSB1, ZSWIM7, VTA1, GAB3, RAB5IF, ORAI2, LGALS1, RFC5, CEBPB, SCYL3, DUSP6, RUNX1T1, MACROH2A1, PTS, ABCG2, RELN, PTPN9, MED28, NRXN3, ZYG11B, RNF175, ARL5A, PSMC6, EMG1, USP2, TSPAN31, SYP, SIAH1, NDUFV1, SORBS1, LAMA2
Column: pone.0200003.s008.xlsx-CellTypeSpecificEffects-GeneSymbol
Caption: Figure L in S1 Text and **S7 Table**  Previously-identified relationships between gene expression and psychiatric illness in the human cortex in either particular cell types or macro-dissected cortex.We used this database of previously-identified effects to determine whether controlling for cell type while performing differential expression analyses increased our ability to observe previously-documented effects. The effects were extracted from the publications described in Fig L in S1 Text.(XLSX)  Click here for additional data file

Genes (96): THRA, SLC25A15, TACC2, HYAL3, PSMD14, OPN3, SNN, GNB5, DLGAP1, ERCC1, SLC39A7, CACNB3, KCNK1, NMU, SLC25A12, OPCML, SAE1, GBA1, EIF3E, NREP, CAMKK2, NOVA1, ENSA, ABCA1, FARSA, ETS2, GGPS1, STS, HBQ1, RMND5B, GNAL, RFTN1, MPPED2, TYRP1, TMEM176B, CA4, NOL3, ATP5F1C, PKP4, LPL, DOCK4, FBXO9, KBTBD4, CRB1, NECAB3, CEMIP, LRRC17, SYNJ2BP, BBX, ITPRID2, COPS7B, OTUD7B, CCDC25, AGO3, SUGP2, CRHR1, DCAF8, ATP2B2, PCSK2, APBA2, TMEM186, CADM3, COQ4, ICA1, SLC35F2, IGFBP6, ZFP64, ACOX1, P4HA1, CYP26B1, BCAR3, ANP32A, B4GALNT1, CBFA2T2, CRYM, TPBG, ETV5, PITPNA, KPNA3, PAIP2B, EGR1, EXOSC9, PPA2, BAZ1A, WNK1, RHOBTB3, RETREG2, TMEM176A, PLEKHB2, RGS7, USP19, SMG1, TNFSF10, FTL, PLOD2, FABP3
Column: pone.0200003.s008.xlsx-Mistry_Schiz_MetaAnalysis-GeneSymbol

Genes (334): CD74, ABCG2, ARPC1A, PHF20, TRAK2, ENTPD3, GHITM, NDUFAF4, KCNK1, MAP1B, NUCKS1, FXR1, EPRS1, GPATCH8, TBL1XR1, MCRS1, SLC25A36, TERF1, LRRFIP1, PRRC2C, ATP2C1, TMEM183A, TNFSF10, CHD4, DICER1, SLC6A15, PCSK1, BTG1, SPON2, TIGAR, B3GALT2, ZBTB43, KIT, CITED2, DDX46, NSG1, EIF5B, SIPA1L1, CDH11, ZDHHC4, NDUFS8, ALMS1, ATRNL1, RIOK3, MCOLN1, METTL3, KCNB1, PCDH9, CYP26B1, RPA3, SKIC8, GSPT2, KMT2A, UBE2B, MAP9, BRD2, ALDH6A1, RNF115, ARAP2, PTTG1, FAM13A, SLC25A32, CD47, MED21, PKNOX2, PRKAR1A, AGO3, ITGB1BP1, SMYD3, SCD5, ZNF148, AGAP1, EXTL2, EGFR, DDX3X, BRD4, OPA1, RNF111, AIDA, UQCRC2, RPRD1A, MPPE1, TCF20, USP34, RBBP6, LIPA, PCDH8, EIF4E, RBFOX2, VIP, TMEM97, MIA3, HLA-DPB1, SMARCA4, PRR11, GUCY1B1, POLR1D, PLCB4, PNISR, C12orf43, EFNB2, RO60, SLC25A46, KDM2A, KDM5D, TBPL1, DIP2A, CYP51A1, ATP8B1, WDR41, WTAP, UBP1, GATD3, ITFG1, GAD1, AMFR, PSD3, WARS1, PSEN1, RIT2, SH3GLB1, MAPK9, RBBP4, FBXW12, SHLD2, KLHL3, TRA2A, CX3CR1, HBS1L, HIBCH, KCNV1, DOCK10, NECAP1, GAS7, NELFE, NRXN1, SETD5, PGK1, FBXO21, UBXN7, MXD4, ZBTB38, SMARCA2, PDE4C, BRD7, CSTF2T, KIZ, CHMP5, PDCD6, TIMM17A, SPTAN1, RBM25, ST6GAL1, SLC38A2, NKTR, P2RX5, DDX24, BPTF, AKR1C1, GGH, SPAG9, MFSD1, PMP2, GOSR1, YY1, SOCS5, CNTNAP2, C11orf71, NFAT5, UNC13A, DLAT, CAND1, VDAC1, CREBL2, WWP1, NBN, KIF5B, RTCA, TXNDC9, IGF1, SFSWAP, UGCG, GRSF1, WNK1, PDIA6, PCBP2, SNX27, PCMT1, DNM1L, CDC37L1, SHC3, FHOD3, SLC35A5, KDM4B, ZZZ3, POLR1B, ENC1, PLPP3, GSK3B, CA2, TPD52, SRRM2, SKAP2, TMEM14A, TNPO1, RPS6KA3, CLASP2, PRPF40A, WASHC4, TAC1, GTF2H1, HERC6, ZNF331, RYBP, TRIB2, ILF2, ZC2HC1A, SRPK2, IFIT1, PPIG, HTR2C, TOMM22, PCSK6, TMEM151B, KDELR2, LPP, RPF1, TBC1D5, ZNF292, PEG3, RNF14, MED7, MTF2, HRH1, H3-3B, SLC35E1, SRP72, PPP2R3C, CRISPLD2, PIGP, PIK3R1, HLA-DPA1, ATG5, BAG5, SEC23A, TMEM260, KPNA1, GRPEL1, RELN, EIF2S2, ZNF160, PRDX4, NR4A2, RAB11A, UST, PPP1R9A, DMXL2, ABCA8, THBS2, DHPS, AGGF1, DNAJB14, ANOS1, GPR22, HDGFL3, SLC1A2, TNPO3, PRKCI, KRAS, MED13L, ZFAND1, TMEM50B, AMIGO2, PRKAG2, EEF1E1, DBT, CEP57, DIXDC1, TTC3, RAB14, RASA1, MED13, CD24, EPHA4, SPRY4, STAM, ORC5, MBD4, NEK1, BHLHE40, DNAJA1, PGF, COMMD10, SF3B1, NDN, ESF1, GNS, NEUROD6, SLC4A1AP, USP33, UBE2G1, NRIP1, TAGLN, DYNC1LI1, MZT2B, PSMD12, SLC39A14, TMOD1, CEP350, FDX1, ATG12, RYR2, PTGS2, PIP5K1B, DYNC1LI2, SYNJ1, KLC1, CORO1C, PCLO, PPP2CA, UBAC1, COPG1, SUPT7L, CSRNP3, TBC1D9, PDS5B, PHKB, KIF1A, KIF5C, KCTD12, RAP2A, REEP5, SNX7, PRDX2
Column: pone.0200003.s008.xlsx-Choi_BP_MetaAnalysis-GeneSymbol

Paper: PMC6049916 (part 145 of 145)
